Paper: PMC4359505
Gene lists read by software from the paper's tables and supplementary files (Rummagene). Names were converted to human gene symbols, whatever the organism studied; row order is not kept.

Column: 40478_2014_168_MOESM3_ESM.docx-0-Gene_name
Genes (22): ACKR3, CNTFR, CXCR1, CXCR2, CXCR3, CXCR4, EGFR, ERBB3, ERBB4, FGFR1, FGFR2, FGFR3, FGFR4, IGF1R, IGF2R, IL11RA, IL6ST, LIFR, MET, PDGFRA, PDGFRB, PLXNB1

Column: 40478_2014_168_MOESM5_ESM.xlsx-Sheet1-Unnamed_1
Genes (216): ADAMTS14, AKAP12, ALDH1B1, AMOT, AMOTL2, ANGPTL4, ANGPTL7, ANK3, AREG, ARHGAP18, ARHGAP22, ARID5B, ASB1, B3GALT2, BAAT, BACH2, BCL10, BCL2A1, BMP4, BNC1, BTG2, CCIN, CD200, CD9, CDK17, CEMIP, CHAC1, CHST11, CLMP, CNIH3, CNNM2, CORO2B, DAAM2, DACT1, DAPK1, DCLK2, DENND5B, DEPTOR, DNMBP, DPF3, DTX4, DUSP5, DUSP6, E2F7, EAPP, EDNRA, EGR1, EHHADH, EMP1, EREG, ERRFI1, FAT4, FAXDC2, FGF16, FGF5, FHIP1A, FILIP1L, FLG, FOSL1, FRY, FST, FZD8, GADD45B, GDF6, GFPT2, GPR68, GPRC5B, HAS2, HBEGF, HK2, HKDC1, HMGA2, HMOX1, HOXB2, HPCAL1, HS3ST3B1, HTR2A, IER2, IRX3, ITGA2, ITPRIP, JADE1, JMY, JUN, KCNB2, KCNE4, KCNG1, KCNH1, KCNN4, KIT, KRT19, KRT34, KRTAP2-1, KRTAP2-4, LDLRAD4, LIF, LIMCH1, LIMK2, LMOD1, LRATD2, LRIG3, LRRC7, LRRN1, LRRN3, LRRTM2, LRRTM4, MARCHF1, MEDAG, MEIS2, MFSD2A, MGARP, MGLL, MKX, MLPH, MMP1, MPP4, MT1E, MT1X, NETO1, NMNAT3, NT5E, NUAK1, NUAK2, OLFML2B, PBX1, PDZRN3, PER3, PHLDA1, PIK3C2B, PIK3IP1, PKP2, PLAT, PLAU, PLAUR, PLCE1, PNP, PODXL, PPARGC1A, PTCHD4, PTHLH, PTX3, RAB30, RALA, RASA1, RASGEF1B, RASGRP1, RASSF4, RASSF8, RAVER2, RFTN2, RGL1, RGMB, RGS2, RGS4, RNF144B, RNF150, RUNX1T1, RUNX2, SCG5, SEMA7A, SERPINA9, SERTAD4, SESN3, SH2B3, SHC3, SHISA9, SHROOM3, SLAMF8, SLC16A6, SLC20A1, SLC25A37, SLC2A12, SLC40A1, SLC46A3, SLC4A7, SLCO4A1, SMAD9, SMAGP, SMTN, SPHK1, SPOCD1, SPRY2, SPRY4, SPSB1, ST6GAL2, ST6GALNAC5, STC1, STX11, STX1A, SYNPO2, TBX3, TCP11L2, TFPI2, TGFB3, TLE4, TLL1, TM4SF1, TMCC3, TMEM200A, TMEM51, TMEM86A, TNFAIP6, TNFRSF19, TP53INP1, TRANK1, TRIM2, TUFT1, TXNIP, VCAM1, VEGFC, VLDLR, WNK4, WNT5A, YPEL2, ZNF106, ZNF536

Column: 40478_2014_Article_168.pdf-5-Gene_name
Genes (15): CD68, CNP, GFAP, HLA-DRA, IL10, IL1B, MAG, MBP, MOBP, MOG, OMG, PLP1, TGFB1, TGFB2, TGFB3

Column: 40478_2014_Article_168.pdf-7-Gene_name
Genes (37): CLCF1, CNTF, CTF1, CXCL1, CXCL10, CXCL12, CXCL2, CXCL8, FGF1, FGF2, FGF5, FGF8, FGF9, PDGFA, PDGFB, PDGFC, PDGFD, SEMA3A, SEMA3B, SEMA3C, SEMA3D, SEMA3E, SEMA3F, SEMA3G, SEMA4A, SEMA4B, SEMA4C, SEMA4D, SEMA4F, SEMA4G, SEMA5A, SEMA5B, SEMA6A, SEMA6B, SEMA6C, SEMA6D, SEMA7A

Column: 40478_2014_Article_168.pdf-9-IL6
Genes (8): CCN2, HGF, IGF1, IGF2, IL11, LIF, LINGO1, VEGFD
